Paper: PMC11449722
Gene lists read by software from the paper's tables and supplementary files (Rummagene). Names were converted to human gene symbols, whatever the organism studied; row order is not kept.

Column: fimmu-15-1463847.nxml-Table_3-Regulators
Genes (9): ALKBH5 IGF2BP3 HYCC1 YTHDF2 IGF2BP1 METTL16 FTO YTHDF1 METTL3
